Paper: PMC7982604
Source: Rummagene, which extracts columns of genes from supplementary tables. Genes are given as human symbols even where the study used another organism, and not in the table's order.

Column: Table_2.DOCX-0-Gene
Caption: established. Finally, a joint prognostic model was established from different types of AS events (**Supplementary Table 2**)  OV-specific genes involved in combined prognostic model.OV, ovarian cancer; HR, hazard ratio  Click here for additional data file
Genes (13): ARHGAP5, BCL2L14, BTAF1, CADM1, DYNLL1, IRF9, NPL, RPP38, SLC24A1, SLC36A4, TFCP2, WDHD1, ZDHHC6
